Paper: PMC3458983
Source: Rummagene, which extracts columns of genes from supplementary tables. Genes are given as human symbols even where the study used another organism, and not in the table's order.

Column: 1471-2350-13-62.nxml--Gene
Caption: The primary sample set (3**2**)  SNPs Selected for Study in the Combined NTD CohortPADI4ARID1ACTHMTRLRP2T (Brachyury)MFTCEHMT1CUBNFTH1LRP6PEMTSHMT1DNMT3BADA
Genes (14): MTR, FTH1, SLC25A32, DNMT3B, LRP6, PADI4, EHMT1, LRP2, CTH, ARID1A, CUBN, SHMT1, PEMT, ADA

Column: 1471-2350-13-62.nxml--Gene_SNP
Caption: The primary sample set (3**2**)  SNPs Selected for Study in the Combined NTD CohortPADI4ARID1ACTHMTRLRP2T (Brachyury)MFTCEHMT1CUBNFTH1LRP6PEMTSHMT1DNMT3BADA
Genes (19): RAI1, FOLH1, TFAP2A, GGH, MTHFD1L, MAT2B, DMGDH, CUBN, GNMT, ALDH1A2, CDKN2A, DNMT3A, MTHFR, PDGFRA, COMT, ENOSF1, NNMT, MTHFD1, LRP2
